Gene lists read by software from the paper's tables and supplementary files (Rummagene). Names were converted to human gene symbols, whatever the organism studied; row order is not kept.

Genes (137): LCAT ETNPPL RAB37 GCNT1 VCF1 ASB12 ST3GAL4 TBXAS1 LUC7L FBXL22 ALB CEMIP LIPG TIMP4 TMCC3 NEFL GGT7 DIO2 PTGDR ALCAM WNT7B TSPAN8 CPZ VEPH1 OBI1 PACRG GAL3ST2 C12orf75 MCHR2 GPX7 TRIM2 LBH ACTN2 TSGA10 TTC14 TTC29 NR6A1 STRA6 MCM3 KRT40 FBXO22 ETV5 DDX55 BASP1 SHISA3 SNTN CORO6 FREM2 SLC25A12 AKR1B10 LRRC17 MRPS28 ANO2 BRCA2 LRRC38 RAMP3 TNFRSF4 PLEKHA8 MMP27 PTX3 SHH ANXA1 SLC26A11 ARHGAP40 CACNB2 RAPGEF4 PTBP3 MPP4 SRSF5 FAM221A SLC38A8 HTR2A UNC79 HEBP2 ANKRD22 RYR2 BST1 GMNC LGR5 HEPHL1 LENG8 MORN3 TNFSF15 TBX18 RBP1 OSTN METTL21C SCD SPON1 CCDC134 SLC25A15 GSTA4 PPFIBP2 SEMA5A FRMD3 PKP1 TMEM158 ASB5 CELF5 S100A4 CYP39A1 DAB1 SPINK7 ACTA1 KRTCAP3 PCSK1 PRRG1 COL25A1 CALCA OLFML3 ETV4 CFAP144 NLRX1 DUSP7 BARX2 PHYHIPL STAC CCNL2 GFRA4 XIRP1 BPIFC TNIP3 TOX2 ANGPTL4 CD164 ALDH1A1 REEP2 KIT FGF7 SEMA6B STOML3 OGT FER1L6 SCUBE1 SLC16A7 SPINK5 MELTF
Column: Data_Sheet_1.CSV--Gene_name
Caption: was conducted by using RSEM software. A total of 222 differential genes were obtained (**Supplementary material 1**)  Click here for additional data file

Paper: PMC9982039
